Source: Rummagene, which extracts columns of genes from supplementary tables. Genes are given as human symbols even where the study used another organism, and not in the table's order.

Genes (19): INF2, DUSP7, CDC20, ERG, MMP2, CD274, DEK, SETD2, TRIM24, NCOA3, HHIP, SUFU, DDIT3, HDAC6, PTEN, SENP7, AR, PDX1, BRD4
Column: jcav09p3257.nxml--SPOP_Substrates
Caption: Table **1**  List of known SPOP substratesProtein NameMacroH2.APDX1DaxxERaHHIPGli2/3SRC3ARSUFUDUSP7PTENDDIT3DEKERGSENP7PRTRIM24SETD2CDC20Sirt2EgIN2C-MycINF2HDAC6BRD4PDL1MMP2

Paper: PMC6160670
